Paper: PMC11127603
Gene lists read by software from the paper's tables and supplementary files (Rummagene). Names were converted to human gene symbols, whatever the organism studied; row order is not kept.

Column: mmc2.xlsx-intersection-24hr
Genes (367): A2M, AADAC, ABCB6, ABCC2, ABCC3, ABCG2, ACE2, ACMSD, AFP, AGFG2, AGMAT, AGR2, AGT, AHSG, AK4, AKAP12, AKR1B10, AKR1C1, AKR1C2, AKR1C3, AKR1D1, ALB, ALDH1A1, ALDOB, ALOX15B, AMBP, AMN, ANAPC15, ANGPTL1, ANGPTL3, ANKS4B, ANPEP, ANXA13, APC2, APOA1, APOA2, APOA4, APOB, APOC1, APOC2, APOC3, APOM, AQP3, ARHGAP40, ASGR1, ASGR2, ASL, ASPH, AVPI1, BCL2A1, BICDL2, BIRC3, BMP2, C11orf86, C1orf115, C2orf72, C3, CALB1, CAPN8, CASP4, CCL20, CCL26, CCN4, CD3D, CD55, CD68, CDA, CDC42EP2, CDH17, CDX1, CEACAM1, CEBPA, CES1, CFB, CFLAR, CFTR, CGA, CIDEB, CIDEC, CILP, CLRN3, COLEC11, CPS1, CREB3L3, CRISPLD2, CSF3R, CSGALNACT1, CTH, CTNNBIP1, CTSE, CXCL16, CXCL2, CYP1A1, CYP2C18, CYP2C9, DCN, DDC, DEFB1, DEPTOR, DERL3, DGAT2, DHRS11, DIAPH1, DPEP1, DPP4, DUOX2, DUOXA2, DUSP5, DUSP9, ELMO3, EPAS1, EPS8L3, ERO1A, F2, F2RL1, F3, F7, FABP1, FAM151A, FAM3A, FAM47E, FAM47E-STBD1, FGA, FGB, FGG, FKBP11, FMO5, FMOD, FUT3, FXYD2, FXYD3, G0S2, GABRP, GCKR, GCNT2, GCNT3, GGT1, GJB1, GK, GLRX, GLTPD2, GNRH2, GOLT1A, GPD1, GPR141, GPX2, GSK3B, GSTA1, GSTA2, GUCY2C, HAND1, HAND2, HAVCR1, HCAR2, HCAR3, HEPH, HGD, HK2, HKDC1, HMGB3, HMGCS2, HNF1A, HNF4A, HP, HPD, HPGD, HPN, HPX, HSPA6, HSPB6, HTRA3, HYAL1, IGSF1, IHH, IL18R1, IL1R1, IL2RG, IL33R, IL6R, IRF8, ISX, ITPKA, KLB, KLF6, KNG1, KRT1, KRT23, KRT5, KRT6A, KRTDAP, KYNU, LAD1, LCP1, LGALS2, LGI4, LIPC, LIPH, LTBR, LYPD3, MAT1A, ME1, MEP1A, MGLL, MIA2, MICAL2, MME, MMP1, MRPS25, MST1, MT1E, MT1F, MT1G, MT1H, MT2A, MTTP, MTUS1, MUC13, MXD1, MYO18A, MYO1A, MYZAP, NDRG1, NEDD4L, NNMT, NOSTRIN, NRG1, NUDT21, ORM1, ORM2, OSGIN1, OVOL1, OXT, P2RY6, PAH, PAPSS2, PC, PCK1, PCSK5, PCYT2, PDZK1, PGF, PHGR1, PLA2G12B, PLA2G5, PLAAT2, PLAAT4, PLAC8, PLCXD1, PLEK2, PLG, PNLIPRP3, PNMT, PPARG, PPP1R16A, PPP1R1B, PROK1, PROZ, PSMD9, PTGES, PTP4A2, PVR, RAB17, RAB27A, RAD50, RASD1, RBM47, RBP2, RBP4, REEP1, RETREG1, RFFL, RGN, RHOF, RIPOR2, RNF14, RO60, RPL39L, RWDD4, S100A14, S100A16, S100A7, S100A8, S100A9, S100P, SAA1, SAA2, SACK1F, SCARB1, SCGB3A2, SCGN, SDCBP2, SERPINA1, SERPINA7, SERPINC1, SERPINF2, SFI1, SFTPD, SH3TC1, SLC16A3, SLC16A4, SLC17A9, SLC25A25, SLC26A3, SLC2A2, SLC2A9, SLC30A2, SLC38A5, SLC39A14, SLC39A5, SLC3A1, SLC44A4, SLC51A, SLC51B, SLC6A12, SLC7A4, SLC7A7, SLCO2B1, SLPI, SMLR1, SNTB1, SOAT2, SPAG9, SPIN4, SPRR3, SQOR, SRSF7, SRXN1, ST3GAL6, ST6GALNAC1, STC1, SULT1A4, TF, TFCP2L1, TFPI, TINAG, TM4SF1, TM4SF18, TM4SF5, TMEM176B, TMEM248, TMPRSS6, TNNT3, TRIM29, TRIM31, TSC22D3, TSPAN8, TTC39B, TXNRD1, UGT1A6, UGT1A8, UGT2B11, UGT2B28, UGT2B4, UGT2B7, UNC93A, UPK3A, URGCP, VIL1, VTCN1, VTN, WNK4, XKRX, XPNPEP2, ZC3H12A, ZFP36, ZG16, ZMYND15

Column: mmc2.xlsx-intersection-48hr
Genes (615): A1CF, A2M, AADAC, ABCB6, ABCC2, ABCC3, ABCG2, ABTB2, ACE2, ACMSD, ADCY10, ADGRD1, ADM, ADM2, ADPRM, AFP, AGFG2, AGR2, AHSG, AK4, AKAP12, AKR1B10, AKR1C1, AKR1C2, AKR1C3, AKR1D1, ALB, ALDH1A1, ALDOB, ALOX15B, ALOXE3, AMD1, AMN, ANAPC15, ANK3, ANKHD1, ANKRD1, ANKS4B, ANPEP, AOAH, AOC3, AP1S3, APC2, APOA1, APOA2, APOA4, APOB, APOC1, APOC2, APOC3, APOM, ARHGAP40, ARHGEF35, ARL14, ARRDC3, ARRDC4, ASGR1, ASGR2, ATF3, ATG14, ATOSB, ATP2C1, AVPI1, B4GALNT2, BATF, BCAN, BCL2A1, BCL9L, BCS1L, BDKRB1, BHLHE40, BIRC3, BMP2, BNIP5, BRAP, C10orf95, C11orf86, C11orf96, C1orf115, C1orf116, C2orf72, C3, C4BPB, CALB1, CAMK2B, CASP10, CASP4, CAV2, CBFA2T2, CBR3, CCDC121, CCL20, CCL26, CCN4, CD3D, CD44, CD52, CD55, CD68, CDA, CDC42BPA, CDC42EP2, CDH17, CEBPA, CES1, CFB, CFLAR, CFTR, CGA, CIDEB, CIDEC, CILP, CNOT6L, COLEC11, COXFA4L3, CPEB2, CPS1, CREB3L3, CREB5, CRISPLD2, CRYAB, CRYBG2, CRYZL1, CSF3R, CSGALNACT1, CSRNP1, CTNNBIP1, CTSE, CXCL16, CXCL2, CYLD, CYP1A1, CYP2C18, CYP2C9, CYP3A5, DCN, DDC, DDI2, DDIT3, DDIT4, DEFB1, DERL3, DGAT2, DHRS11, DIAPH1, DIXDC1, DNAJA4, DNAJC3, DPEP1, DPP4, DPP8, DUOX2, DUOXA2, DUSP1, DUSP2, DUSP5, DUSP9, EDEM1, EEF2KMT, EGR1, EID3, ELF3, ELL2, ELMO3, EPAS1, EPS8L3, ERO1A, ERRFI1, ESRP2, ETNK1, F2, F2RL1, F7, FABP1, FAM151A, FAM3A, FAM47E, FAM47E-STBD1, FEM1C, FGA, FGB, FGD4, FGFR2, FGG, FHIP1A, FLNB, FLNC, FMO5, FMOD, FOS, FOSL1, FOSL2, FOXJ3, FOXN2, FRK, FRRS1, FXYD3, FYRD1, FZD5, G0S2, GABRP, GADD45A, GATA4, GCKR, GCLC, GCLM, GCNT2, GCNT3, GCOM1, GEM, GGT1, GGT5, GJB1, GK, GLI4, GLTPD2, GLYCTK, GNAL, GNRH2, GOLGB1, GPCPD1, GPD1, GPR141, GRAMD1B, GSE1, GSK3B, GSTA1, GSTA2, GUCD1, GUCY2C, H1-2, H1-3, H1-4, H2AC11, H2AC18, H2BC15, H2BC18, H3C1, H3C13, H3C14, H3C15, H3C4, H3C6, H4C1, H4C12, H4C14, H4C15, H4C16, H4C2, H4C5, H4C8, HAND1, HAND2, HAVCR1, HELZ, HEPH, HGD, HK2, HKDC1, HMGB3, HMGCS2, HMOX1, HNF1A, HNF4A, HNMT, HP, HPD, HPGD, HPX, HSD3B1, HSPA5, HSPA6, HSPB8, HTRA3, HYAL1, HYCC1, IER5, IFI35, IGSF1, IGSF23, IHH, IKBKG, IL18R1, IL1R1, IL1R2, IL2RG, IL32, IL33R, IL6R, IL6ST, INAVA, INSIG1, INTS6, IRAK2, IRF8, ISG20, ISX, ITPKA, ITPKC, ITSN1, JMJD1C, JUNB, KANK1, KATNBL1, KCTD7, KICS2, KLB, KLF4, KLF6, KLF9, KLHL21, KMT2E, KNG1, KPNA7, KRT1, KRT23, KRT5, KRT6A, KRTAP4-4, KRTDAP, KYNU, LAMB3, LARP1B, LCP1, LDLR, LGALS2, LGI4, LIPC, LIPH, LMO7, LMTK1, LNX2, LONRF3, LTBP3, LURAP1L, LYPD3, MAFF, MAFK, MAT1A, MAX, ME1, MEP1A, MFSD8, MGLL, MIA2, MICAL2, MMP1, MMP25, MMRN2, MPP1, MPZL3, MRPS25, MST1, MT1G, MT1H, MT2A, MTHFR, MTTP, MTUS1, MUC13, MXD1, MYO18A, MYO5B, MYOF, NABP1, NAMPT, NCOA7, NDRG1, NEDD4L, NEU4, NF2, NFKB2, NFKBIA, NFKBIZ, NNMT, NOCT, NOSTRIN, NPC1, NPC1L1, NPIPB5, NPIPB6, NR0B1, NRG1, NUDT21, NUDT8, NUMB, NUP214, NUPR1, OOSP1, OPTN, ORM1, ORM2, OSGIN1, OVGP1, OVOL1, OXSM, OXT, P2RY6, PANX3, PAPSS2, PARD6B, PARP16, PCK1, PCSK5, PCYT2, PDK4, PDLIM5, PDZK1, PER1, PGF, PGM3, PHGR1, PHKA1, PKP3, PLA2G12B, PLA2G5, PLAAT2, PLAAT4, PLAC8, PLCXD1, PLEK2, PLG, PNMT, PNRC1, PPARG, PPP1R10, PPP1R15A, PPP1R16A, PROK1, PROSER2, PROZ, PRR5, PSMD9, PTGES, PTGR1, PTGS2, PTP4A2, PTPRH, PVR, RAB17, RAB27A, RAD50, RAPGEF5, RASD1, RBM47, RBP2, RBP4, REEP1, REEP6, RETREG1, RFFL, RGPD2, RGS2, RHCG, RHOF, RIMKLB, RIPOR2, RND1, RNF103, RNF14, RO60, RPL39L, RWDD4, S100A14, S100A16, S100A7, S100A8, S100A9, S100P, SAA1, SAA2, SACK1F, SACK1G, SCARB1, SCGB3A2, SCMH1, SDCBP2, SDF2L1, SERPINA1, SERPINA7, SERPINC1, SERPINE1, SERPINF2, SFI1, SFTPD, SGK1, SGK3, SGPP1, SH2D3A, SH2D5, SH3TC1, SIK1, SIPA1L1, SLC10A1, SLC16A4, SLC25A16, SLC25A25, SLC25A30, SLC26A3, SLC2A2, SLC2A9, SLC36A4, SLC38A5, SLC39A14, SLC39A5, SLC3A1, SLC44A1, SLC44A4, SLC4A2, SLC51A, SLC51B, SLC7A11, SLC7A2, SLC7A4, SLC7A7, SLCO2B1, SLPI, SMG1, SMLR1, SNTB1, SOD2, SPAG9, SPATA13, SPINK14, SPRR3, SQOR, SQSTM1, SRSF7, SRXN1, STC1, STX1A, SULT1A4, TAF1D, TBX10, TBX3, TCF7L2, TCP11L2, TDP2, TENT5A, TENT5B, TF, TFCP2L1, TFE3, TFPI, THAP2, THRB, TICAM1, TIMD4, TINAG, TIPARP, TLE4, TM4SF1, TM4SF18, TM4SF5, TMC7, TMED7-TICAM2, TMEM192, TMEM248, TMEM41B, TMT1B, TNFAIP3, TRAPPC14, TRIB1, TRIM29, TRIM38, TRIML2, TRMT10A, TSC22D2, TSKU, TSPAN8, TSSK3, TUFT1, TXNIP, TXNRD1, UGDH, UGP2, UGT1A1, UGT1A6, UGT1A8, UGT2B10, UGT2B11, UGT2B28, UGT3A1, UNC13C, UNC93A, UPP1, UQCC1, URGCP, USP53, USP6NL, VIL1, VTCN1, VTN, WNK4, WRAP53, WWC1, XKRX, ZBTB10, ZBTB16, ZBTB43, ZC3H12A, ZFAND2A, ZFP36, ZFP42, ZFX, ZG16, ZNF160, ZNF165, ZNF267, ZNF329, ZNF431, ZNF468, ZNF577, ZNF592, ZNF823

Column: mmc2.xlsx-intersection-MATCH
Genes (308): A2M, AADAC, ABCB6, ABCC2, ABCC3, ABCG2, ACE2, ACMSD, AFP, AGFG2, AGR2, AHSG, AK4, AKAP12, AKR1B10, AKR1C1, AKR1C2, AKR1C3, AKR1D1, ALB, ALDH1A1, ALDOB, ALOX15B, AMN, ANAPC15, ANKS4B, ANPEP, APC2, APOA1, APOA2, APOA4, APOB, APOC1, APOC2, APOC3, APOM, ARHGAP40, ASGR1, ASGR2, AVPI1, BCL2A1, BIRC3, BMP2, C11orf86, C1orf115, C2orf72, C3, CALB1, CASP4, CCL20, CCL26, CCN4, CD3D, CD55, CD68, CDA, CDC42EP2, CDH17, CEBPA, CES1, CFB, CFLAR, CFTR, CGA, CIDEB, CIDEC, CILP, COLEC11, CPS1, CREB3L3, CRISPLD2, CSF3R, CSGALNACT1, CTNNBIP1, CTSE, CXCL16, CXCL2, CYP1A1, CYP2C18, CYP2C9, DCN, DDC, DEFB1, DERL3, DGAT2, DHRS11, DIAPH1, DPEP1, DPP4, DUOX2, DUOXA2, DUSP5, DUSP9, ELMO3, EPAS1, EPS8L3, ERO1A, F2, F2RL1, F7, FABP1, FAM151A, FAM3A, FAM47E, FAM47E-STBD1, FGA, FGB, FGG, FMO5, FMOD, FXYD3, G0S2, GABRP, GCKR, GCNT2, GCNT3, GGT1, GJB1, GK, GLTPD2, GNRH2, GPD1, GPR141, GSK3B, GSTA1, GSTA2, GUCY2C, HAND1, HAND2, HAVCR1, HEPH, HGD, HK2, HKDC1, HMGB3, HMGCS2, HNF1A, HNF4A, HP, HPD, HPGD, HPX, HSPA6, HTRA3, HYAL1, IGSF1, IHH, IL18R1, IL1R1, IL2RG, IL33R, IL6R, IRF8, ISX, ITPKA, KLB, KLF6, KNG1, KRT1, KRT23, KRT5, KRT6A, KRTDAP, KYNU, LCP1, LGALS2, LGI4, LIPC, LIPH, LYPD3, MAT1A, ME1, MEP1A, MGLL, MIA2, MICAL2, MMP1, MRPS25, MST1, MT1G, MT1H, MT2A, MTTP, MTUS1, MUC13, MXD1, MYO18A, NDRG1, NEDD4L, NNMT, NOSTRIN, NRG1, NUDT21, ORM1, ORM2, OSGIN1, OVOL1, OXT, P2RY6, PAPSS2, PCK1, PCSK5, PCYT2, PDZK1, PGF, PHGR1, PLA2G12B, PLA2G5, PLAAT2, PLAAT4, PLAC8, PLCXD1, PLEK2, PLG, PNMT, PPARG, PPP1R16A, PROK1, PROZ, PSMD9, PTGES, PTP4A2, PVR, RAB17, RAB27A, RAD50, RASD1, RBM47, RBP2, RBP4, REEP1, RETREG1, RFFL, RHOF, RIPOR2, RNF14, RO60, RPL39L, RWDD4, S100A14, S100A16, S100A7, S100A8, S100A9, S100P, SAA1, SAA2, SACK1F, SCARB1, SCGB3A2, SDCBP2, SERPINA1, SERPINA7, SERPINC1, SERPINF2, SFI1, SFTPD, SH3TC1, SLC16A4, SLC25A25, SLC26A3, SLC2A2, SLC2A9, SLC38A5, SLC39A14, SLC39A5, SLC3A1, SLC44A4, SLC51A, SLC51B, SLC7A4, SLC7A7, SLCO2B1, SLPI, SMLR1, SNTB1, SPAG9, SPRR3, SQOR, SRSF7, SRXN1, STC1, SULT1A4, TF, TFCP2L1, TFPI, TINAG, TM4SF1, TM4SF18, TM4SF5, TMEM248, TRIM29, TSPAN8, TXNRD1, UGT1A6, UGT1A8, UGT2B11, UGT2B28, UNC93A, URGCP, VIL1, VTCN1, VTN, WNK4, XKRX, ZC3H12A, ZFP36, ZG16

Column: mmc3.xlsx-intersection-24hr
Genes (445): AAK1, ABCA1, ABTB1, ACADM, ACSS2, ADAMTS1, ADM, ADM5, AGER, AGO2, AHR, ALDOC, ALMS1, AMH, ANKRD33B, ANTXR2, AP4E1, APBA2, ARC, AREG, ARK2C, ARL4D, ARL5B, ARRDC3, ASAP1, ASTL, ATF3, ATF7IP, ATXN7, AVPI1, AVPR2, AZIN1, BAG3, BAMBI, BCL2A1, BCL3, BEST1, BHLHE40, BIRC3, BIVM-ERCC5, BNIP2, BRD1, BRD10, BTG1, BTG2, C11orf96, C12orf76, C3AR1, C5AR1, CAMK2B, CAPNS2, CBLB, CBX4, CCDC163, CCL2, CCL20, CCL3, CCL3L1, CCL3L3, CCL4, CCL4L1, CCL4L2, CCN1, CCNG2, CCNL1, CCRL2, CD300A, CD55, CD69, CD70, CD83, CDH9, CDKN1A, CDKN2B, CEBPB, CFLAR, CHURC1-FNTB, CIP2A, CKB, CLK1, CNTF, COLEC11, CORO1B, CSRNP1, CXCL2, CXCL3, CXCL8, CXCR4, DDAH2, DDI2, DDIT4, DDX60L, DEDD2, DEPDC5, DISC1, DLX2, DNAJA1, DNAJA4, DNAJB1, DNAJB13, DNAJB4, DNAJB9, DNASE1, DUSP1, DUSP10, DUSP2, DUSP5, EBLN2, EFNA4, EGR1, EGR2, EGR3, ENC1, EP300, EVI2A, F3, FADS1, FADS2, FAM219A, FASN, FBRSL1, FCAR, FCGR2C, FGF23, FILIP1L, FNIP1, FOS, FOSB, FOSL2, FOXJ3, FRS2, FYRD1, FZD7, G0S2, G2E3, GADD45A, GADD45B, GADD45G, GALM, GAREM1, GEM, GFOD1, GGT5, GNB5, GPM6A, GPR18, GPR183, GPR84, GSTCD, H1-4, H2AC11, H2AC12, H2AC13, H2AC15, H2AC16, H2AC17, H2AC18, H2AC19, H2AC21, H2AC7, H2BC11, H2BC15, H2BC18, H2BC21, H2BC26, H2BC5, H3C10, H3C11, H3C12, H3C13, H3C14, H3C15, H3C2, H3C4, H4C15, H4C3, H4C8, H4C9, HBEGF, HCAR2, HCAR3, HECTD4, HES1, HEXIM1, HLA-A, HLTF, HMGCS1, HMOX1, HSD17B7, HSPA1A, HSPA1B, HSPA4L, HSPA6, HSPB1, HVCN1, ICAM1, ID1, ID2, IER2, IER3, IER5, IER5L, IFI16, IL10RA, IL1A, IL1B, IL1RN, IL23A, IL4R, IL6, IL6ST, ING1, INHBA, INSIG1, IRAK1BP1, IRAK2, IRS2, ITGAX, ITPRIP, JADE1, JUN, JUNB, JUND, KCNJ2, KCNMB2, KDM6B, KIAA1328, KIAA1958, KIF24, KLF10, KLF2, KLF4, KLF6, KLF9, KLHL15, KREMEN2, KRT17, L3MBTL3, LATS2, LCAT, LDLR, LGR4, LHB, LIF, LKAAEAR1, LONRF3, LPIN1, LRRFIP1, LSMEM1, MAFF, MAP3K8, MCL1, MCMBP, MDFIC, MDM2, MEAK7, MED13L, MEF2B, MROH1, MTHFR, MXD1, MYLIP, N4BP2, NAALAD2, NAB2, NBPF12, NCF1, NCOA7, NCR3LG1, NDFIP2, NECAP1, NEU1, NFIL3, NFKB2, NFKBIA, NFKBIZ, NID2, NIN, NPIPB9, NPPA, NPPC, NR4A1, NR4A2, NR4A3, NRIP1, ODF2L, OLR1, OSM, OSMR, P2RY11, PARD6G, PBLD, PCF11, PDCD1, PDE4B, PDE4D, PDGFA, PEAK1, PER1, PFKFB4, PHLDA1, PHLDA2, PHLPP1, PKD1, PLAUR, PLEKHH3, PLK2, PLK3, PMAIP1, PNRC1, POMK, PPAN-P2RY11, PPP1R12A, PPP1R15A, PPP4R2, PRDM1, PRORP, PRRG3, PTBP3, PTGER4, PTGS2, PTX3, RAB27A, RAE1, RASD1, RASEF, RASGEF1B, RASL11B, RBFOX3, RBKS, RBM14-RBM4, RBM39, RDM1, REL, RFX7, RGCC, RGS1, RGS16, RGS2, RHOB, RND1, RNF122, RNF2, RPS17, RRAD, RUNX1, SAMSN1, SATB1, SDE2, SEC31A, SEMA4B, SERINC5, SERPINE1, SERTAD1, SESN2, SESTD1, SGK1, SH3BP5, SIGLEC6, SIK1, SIRT1, SKIL, SLC15A3, SLC19A2, SLC25A25, SLC2A3, SLC33A1, SLC38A2, SLC7A2, SLX1B, SMAD7, SMARCA2, SMURF2, SNAI1, SNRPN, SOCS1, SOCS3, SOD2, SPDYE3, SPP1, SPRY2, SREBF1, SREK1, SSBP2, SSX2IP, ST20-MTHFS, STARD4, STK17B, STX11, STX1A, SUCNR1, TBPL1, TCTN1, TIPE3, TLCD1, TM7SF2, TMCC1, TMEM88, TNF, TNFAIP3, TNFAIP6, TNFRSF10D, TNFSF14, TNFSF9, TOB1, TOB2, TOP6BL, TP53, TRIB1, TSC1, TSC22D3, TSEN2, TSPYL2, TUBA1A, TUBB2A, TYMP, UBE2W, ULK4, URGCP, USP24, USP9X, WASF1, WWP1, XCL2, XCR1, YAF2, YTHDF3, ZBED6, ZBTB16, ZC3H12A, ZC3H12C, ZEB2, ZFAND2A, ZFP36, ZFYVE9, ZNF2, ZNF225, ZNF329, ZNF460, ZNF512B, ZNF546, ZNF703, ZNF800, ZNF845, ZNF92

Column: mmc3.xlsx-intersection-48hr
Genes (267): ABCA1, ABTB1, ACADM, ADAMTS1, ADM, ADM5, AGER, ALDOC, AMH, AMN1, ANTXR2, APOE, ARC, AREG, ARL4D, ARRDC3, ASGR2, ATF3, AVPI1, BAG3, BAMBI, BCL2A1, BEST1, BIRC3, BTBD3, BTG1, BTG2, BTRC, C11orf96, C17orf67, C1QA, C1orf54, C5AR1, CAPNS2, CCDC163, CCL2, CCL20, CCL3, CCL3L1, CCL3L3, CCL4, CCL4L1, CCL4L2, CCN1, CCNL1, CD55, CD69, CD70, CD83, CDKN1A, CFL2, CHURC1-FNTB, CKB, CLASP2, CLK1, CLMN, COXFA4L3, CPEB2, CSRNP1, CXCL2, CXCL3, CXCL8, CXCR4, DDAH2, DDIT4, DENND2B, DEPDC5, DLK2, DNAJA4, DNAJB1, DNAJB13, DNAJB4, DNASE1, DUSP1, DUSP2, EGR1, EGR2, EGR3, EID3, ELF2, ETV4, EXD2, F3, FADS1, FADS2, FAM219A, FOS, FOSB, FOXD4, FOXD4L1, FRS2, FZD7, G0S2, GADD45B, GALK2, GEM, GGT5, GNB5, GNRH2, GPR18, GPR183, H2AC17, H2AC19, H2AC6, H2AC7, H2BC11, H2BC18, H2BC21, H2BC5, H3C14, H3C15, H3C2, H3C4, H4C9, HBEGF, HCAR2, HCAR3, HES1, HEXIM1, HP, HSPA1A, HSPA1B, HSPA2, HSPA6, HSPB1, ICAM1, ID1, ID2, IER2, IER3, IER5, IER5L, IFITM1, IL1A, IL1B, IL1RN, IL23A, IL4R, IRF5, IRS2, JUN, JUNB, KDM6B, KIAA1958, KIF24, KLF2, KLF4, KLF6, LGR4, LIF, LSMEM1, MAFF, MAP3K8, MCL1, MEGF9, MOV10, MXD1, MYLIP, NDUFC2-KCTD14, NECAP1, NFIL3, NFKB2, NFKBIA, NFKBIZ, NR4A1, NR4A2, NR4A3, NRIP1, OCEL1, OLR1, OSM, PACS2, PCF11, PCYOX1L, PDE4B, PDE4D, PER1, PHLDA1, PIGA, PLB1, PLK2, PLK3, PMAIP1, PNRC1, PPAN-P2RY11, PPP1R15A, PRDM1, PRKD3, PRORP, PTGS2, PTK2, PTX3, RABGEF1, RASD1, RASGEF1B, RGCC, RGS1, RGS16, RGS2, RHOB, RHOC, RHOH, RMP64, RND1, RNF2, RRAD, SEMA4B, SERPINE1, SERTAD1, SESTD1, SGK1, SGPP2, SH3YL1, SHANK2, SIGLEC10, SIK1, SLC27A3, SLC2A3, SLC6A8, SLX1B, SNAI1, SNRPN, SOCS1, SOCS3, SOD2, SPAG4, SPDYE3, SPP1, STK11IP, STOML1, TAGLN, THBS1, TIPARP, TLCD1, TMCC1, TMEM150C, TMEM88, TNF, TNFAIP3, TNFAIP6, TNFSF9, TNNI2, TOB1, TRIB1, TSC22D3, TSPYL2, TUBA1A, TULP2, UBE2W, URGCP, WASF1, XCL2, YAF2, ZC3H12A, ZEB2, ZFAND2A, ZFP36, ZFYVE9, ZNF189, ZNF2, ZNF225, ZNF329, ZNF570, ZNF653, ZNF703, ZNF780A, ZNF845

Column: mmc3.xlsx-intersection-MATCH
Genes (206): ABCA1, ABTB1, ACADM, ADAMTS1, ADM, ADM5, AGER, ALDOC, AMH, ANTXR2, ARC, AREG, ARL4D, ARRDC3, ATF3, AVPI1, BAG3, BAMBI, BCL2A1, BEST1, BIRC3, BTG1, BTG2, C11orf96, C5AR1, CAPNS2, CCDC163, CCL2, CCL20, CCL3, CCL3L1, CCL3L3, CCL4, CCL4L1, CCL4L2, CCN1, CCNL1, CD55, CD69, CD70, CD83, CDKN1A, CHURC1-FNTB, CKB, CLK1, CSRNP1, CXCL2, CXCL3, CXCL8, CXCR4, DDAH2, DDIT4, DEPDC5, DNAJA4, DNAJB1, DNAJB13, DNAJB4, DNASE1, DUSP1, DUSP2, EGR1, EGR2, EGR3, F3, FADS1, FADS2, FAM219A, FOS, FOSB, FRS2, FZD7, G0S2, GADD45B, GEM, GGT5, GNB5, GPR18, GPR183, H2AC17, H2AC19, H2AC7, H2BC11, H2BC18, H2BC21, H2BC5, H3C14, H3C15, H3C2, H3C4, H4C9, HBEGF, HCAR2, HCAR3, HES1, HEXIM1, HSPA1A, HSPA1B, HSPA6, HSPB1, ICAM1, ID1, ID2, IER2, IER3, IER5, IER5L, IL1A, IL1B, IL1RN, IL23A, IL4R, IRS2, JUN, JUNB, KDM6B, KIAA1958, KIF24, KLF2, KLF4, KLF6, LGR4, LIF, LSMEM1, MAFF, MAP3K8, MCL1, MXD1, MYLIP, NECAP1, NFIL3, NFKB2, NFKBIA, NFKBIZ, NR4A1, NR4A2, NR4A3, NRIP1, OLR1, OSM, PCF11, PDE4B, PDE4D, PER1, PHLDA1, PLK2, PLK3, PMAIP1, PNRC1, PPAN-P2RY11, PPP1R15A, PRDM1, PRORP, PTGS2, PTX3, RASD1, RASGEF1B, RGCC, RGS1, RGS16, RGS2, RHOB, RND1, RNF2, RRAD, SEMA4B, SERPINE1, SERTAD1, SESTD1, SGK1, SIK1, SLC2A3, SLX1B, SNAI1, SNRPN, SOCS1, SOCS3, SOD2, SPDYE3, SPP1, TLCD1, TMCC1, TMEM88, TNF, TNFAIP3, TNFAIP6, TNFSF9, TOB1, TRIB1, TSC22D3, TSPYL2, TUBA1A, UBE2W, URGCP, WASF1, XCL2, YAF2, ZC3H12A, ZEB2, ZFAND2A, ZFP36, ZFYVE9, ZNF2, ZNF225, ZNF329, ZNF703, ZNF845
